Paper: PMC12204135
Source: Rummagene, which extracts columns of genes from supplementary tables. Genes are given as human symbols even where the study used another organism, and not in the table's order.

Column: sciadv.adq9643_sm.pdf-12-Unnamed_0
Genes (5): ZC3H13, METTL14, VIRMA, METTL3, WTAP

Column: sciadv.adq9643_sm.pdf-21-IB
Genes (9): RPS7, NPM1, RPL17, RPL11, VIRMA, CASP3, RPS20, PCNA, FBL
